Paper: PMC9380516
Source: Rummagene, which extracts columns of genes from supplementary tables. Genes are given as human symbols even where the study used another organism, and not in the table's order.

Column: annrheumdis-2022-222156supp002.xlsx-Supplementary_table_1-Unnamed_2
Genes (633): APH1B, LPCAT1, GCK, TERB1, ADGRA2, ITPKB, PPP1R18, BTBD7, PEAK1, NME9, ANXA4, MIEF1, S100A5, SCNN1A, MOB1B, WIPI2, DIP2B, IKZF1, BID, CRYBA2, FRY, CYP27C1, MAML2, PSMB1, GOLM1, KCTD5, DEGS1, GOLPH3, ATP10B, DRAM1, LASP1, LMBR1L, NTHL1, TBC1D1, NSMCE1, ZKSCAN1, KIF11, RNF213, CARD14, CIT, MGST1, MPRIP, ST3GAL6, NPAS3, MGLL, PCSK6, FBXO16, SIGLEC1, ZFP57, RNF182, SERPINE3, TAOK3, TMEM94, FHIT, CCDC12, TOM1L2, OPTC, CDH23, CD226, WDFY2, CLCN1, ZNF730, TNFSF13B, MARVELD1, MYOM2, BIN2, RAP1B, CNTROB, CTLA4, POLE, TBC1D14, DUSP10, TSN, PARM1, CHST3, PDE1B, WAC, TRAF1, TMEM131, TFF3, RGS9, FECH, MSI2, PRKCA, TGFB1, PALM2AKAP2, C16orf96, SULT1C2, ATP6V1B2, RFX1, PCNT, MESD, LFNG, KCNAB2, SDK2, CES1, FLT3, SLC15A4, BCL2, DYNAP, HDAC4, ERMP1, ENO2, IRF2, DAPK2, PARP15, ETV3L, SRGAP3, UBE2L6, PGF, SCEL, NDRG1, AKT3, RPRD1A, SMURF1, ATXN7L1, DCPS, DHRS7B, NFE2L2, RC3H2, SIPA1L3, TNN, AP2A2, LYN, GJB6, TIAM2, FMNL2, ADGRG3, AAK1, GLIS1, HPS4, ZNF554, PITPNM2, RAB20, ZNF366, RNASE10, MBP, LY6H, PXN, HTATIP2, PSORS1C1, ADAR, ASXL2, ARHGEF10L, RAB11FIP1, SPON1, ZNF592, CDK9, HK1, ODF1, GATD3, LILRB2, DPYSL3, FFAR3, LYST, TRABD2A, SLC22A11, GRIK1, PIGX, SMURF2, RDX, BLVRA, ITGBL1, CORO2B, NAB1, CPNE6, CAMKK2, LAMA5, FERMT3, PRMT7, RUNX2, SLC24A3, PLAGL2, GRAMD1B, ZNF766, TRPS1, ATXN2, HLCS, CUEDC1, ZNF423, PTDSS2, SH3BP4, RNF150, MTCL1, CSHL1, ETV6, SCARA5, FER1L6, RPH3AL, AK1, TARBP1, HECTD4, DFFA, OSBPL9, NANOG, DOCK1, CCNYL1, TP63, VAC14, NLRC4, FMOD, RNF144B, SMYD3, TOP1, KANK1, TMEM271, TMEM127, VWF, DNAI2, FFAR2, LBH, GALNT2, SLC23A1, CEP85L, ITGAM, EFHD2, SIPA1L2, SLC6A12, SLC25A20, PIK3AP1, TMX1, TNFSF14, CEMIP, TRAPPC9, MYO5A, ATP6V1H, AKNA, SSBP3, LIMS1, NEDD9, ARFGEF2, IFNA1, GIMAP4, FAM120A, ARAP1, FBLN5, NEUROG1, FOXK2, ASAP2, FGFR2, RNF6, KRT20, IHO1, SMG7, CCDC177, BCL7C, IRF8, MOB3B, CNNM4, TMEM51, ZC3H18, DAGLB, GPR78, SHANK2, RBM47, ADGRE3, HAND2, CACNA1C, CYRIA, MGRN1, NOS1AP, MRGBP, IKBIP, LPAR5, CUX2, UTRN, PLXNC1, KSR1, SERPINB6, IL23A, HMX3, RASGRF2, CTXND1, NRGN, EPC2, RC3H1, NUCKS1, UBE2E2, EFR3B, FAM13A, PIGL, FSTL4, RBM6, CSPG5, CAPRIN1, CDC37, RUNX3, CLN8, RIPOR2, PLAC8, UPF3A, SOCS6, SMARCE1, CD244, FRMD4A, RCN3, LRMDA, SLC7A10, NTNG1, BEGAIN, CXCR5, DTNB, ZNF367, FNBP1, UXS1, SUMO1, SULF2, P2RX3, RAD52, PHF21A, FOXI2, SASH1, PROX2, SS18, ZBTB7C, PDE6D, ACKR3, ZNF407, SHANK1, MFSD6L, RHOG, FHAD1, TAFA5, PRSS36, CALM2, TSPAN33, MEF2C, RPS6KA2, LRRN2, SORL1, ZIC2, EMILIN2, HSPB3, STK38, PRRT1, TBL1XR1, COL5A3, CASP8, DDX59, PACS2, SDE2, TRAK1, NCOA1, LTB, GPR12, PREP, UBXN11, ATP2A3, ARRB1, TRIM8, EMB, USP35, TFDP1, CD93, KYNU, RFLNA, PRKCH, CREB3L1, THAP6, UBASH3B, NIN, CEP170, SYK, PIP5K1B, CABCOCO1, UBE2V2, C1orf174, ATG5, PREX1, MYO18A, PTPN6, MAP3K1, CMTM7, LRRC42, DRC11, NDRG2, THADA, EHMT1, ATP2B2, LGR6, PLAGL1, RTN4, CYP24A1, CCNG2, ABR, RNF122, ELL, CAMK2G, PKNOX2, ALDH5A1, PLEKHM3, RNLS, CAMP, EXOSC2, SLC9C1, TGS1, B3GALT4, POR, ARHGAP26, LPP, LRP4, RERE, VAV2, SERTM1, RIN3, CUX1, KBTBD11, BLK, TMEM218, PLLP, NTF3, RALGAPA2, RSAD2, NEXN, PJA2, SLC38A12, MMP11, ABCF1, DCAF5, SSH2, NOTCH4, MPEG1, CCR2, MEX3C, KCNQ4, AFF3, EXT1, RPRD1B, MAP4K4, PATL2, SLC28A3, GPC5, PDP1, EBF1, MEF2D, TM4SF5, PRDM2, KLHL6, DUT, INPP5A, PAQR5, RNF216, PLXNB2, CNST, HTR3A, ATP9A, CHST10, NPLOC4, CRISPLD1, AK5, BCAS1, EFNA5, EML6, CD1C, STIP1, MAML3, DHRS3, ALS2, SYCP1, AXIN1, SLC12A4, PFKFB4, ALK, SLC4A4, KIF26B, VEGFA, CLEC9A, NTRK3, UMODL1, DENND2A, MTSS1, TMEM63A, GSN, B3GLCT, COQ5, UBXN4, ZNF853, EPS8L2, DCLK2, PDE4D, TPCN1, RNF4, DOCK9, ZBTB7B, QPRT, SEL1L3, CRTC1, ARHGAP25, BATF3, FCER2, GAS7, MS4A6E, ARHGEF3, BTLA, MTHFD1L, LEKR1, CFAP61, CREB5, COTL1, CHRNB3, GNAI2, EMP3, TRNP1, NWD2, EGLN3, NRXN2, NRG1, FGR, ARMC9, PPARGC1A, KIFBP, XPO6, ANO10, SMNDC1, ARL6IP5, GRB2, SQSTM1, DNASE1L3, WNT8A, FBXO45, MDN1, PCSK5, NOTCH2, LRRC71, SFT2D3, GPR37L1, TENT5C, CCN6, PICALM, KLHL33, RAPGEF4, FAM111B, DHX34, SLC7A8, DOK2, DUSP22, PRELID3B, SFXN2, SEMA4D, COL13A1, HCAR1, KCNN3, SMCO4, SNTG2, LIG3, RREB1, CDK6, COMMD4, CNOT10, FBXL13, ABLIM3, SMIM14, P4HA2, ABHD12, DENND2B, NFYC, SLC37A2, ASAP1, ERC2, SMG6, MICAL2, CHST15, ZEB2, SWAP70, DAGLA, PLD3, TTBK2, RAPGEF1, IQSEC1, EEPD1, PRUNE2, DPF3, HBS1L, DTL, RIN2, KCNJ5, RRM2B, FLT4, DNER, ELF1, CD34, DAAM1, THSD4, TTC32, MBNL2, GALNT1, ACACA, PTPRN2, RAB37, MIDEAS, F13A1, GGTA1, RAB32, ADAMTS8, INTS8, DNM1L, TXNRD2, LRRC2, ASPSCR1, PPP6R2, SLC2A9, ADPGK, INO80C, OSR1, INPP5D, MAML1, ASGR2, IL1R2, CSF1R, AGAP1, SAMD5, KCNAB3, TBC1D8, SCYL1, PNLDC1, LPIN1, SUB1, MYO9B, RECK, EEFSEC, LSM14A, HNRNPU, TENM4, CCR3, TBC1D20, PTPRJ, SPINDOC, LAPTM5, EXOSC9, OXR1, TBATA, ZFHX3, CYB561A3

Column: annrheumdis-2022-222156supp002.xlsx-Supplementary_table_3-Unnamed_2
Genes (129): SH3RF3, ARK2C, PDCD1, SHBG, RALGAPA2, SH3TC2, CDH4, CAMKK1, RP1L1, AGPS, TEAD1, MTA3, BANP, SLC38A10, PHF21B, HDDC2, KCNN1, EVL, AMDHD2, FKBP5, DLGAP2, MYO7A, BAIAP2, MAST4, KIAA0232, ACOXL, DEF8, SLC10A7, HPDL, KRTAP2-4, CSGALNACT1, LRIG1, CD276, POM121L2, GIPC1, SSU72, CAMKK2, ADORA2B, COMMD5, GLIS3, SFTPC, CYFIP1, TSEN2, PKNOX2, TP53I11, ARHGAP45, GSN, RBM33, TYW1, UBAC1, ZYG11A, DDX55, KRT2, EMC10, ARHGEF10L, TSPAN17, KCNC4, NT5DC1, RNF39, CD38, SLC27A4, PCNT, GNPTAB, AIM2, TRIM24, TCF3, UVSSA, KEAP1, FAM111B, FBXO2, PLEKHA6, RRAS2, GRAMD1B, GPNMB, JAKMIP3, USP12, LEF1, KCNN3, AKR1B1, NPW, SCART1, EXTL1, TMEM260, KIT, ACBD7, ZNF76, CENPA, ARFGEF1, BLTP2, KLK12, CHRND, NWD2, ADGRD1, WWC2, PRKN, DPYSL3, PSTPIP2, ATP10A, SYN2, PHF11, TMEM63A, ANKRD31, MTA2, EPHB1, ECHDC3, ADCY10, PTPRU, BUD13, PRKCG, AOAH, PRDM16, OR2AG1, OLAH, DOCK3, RHOBTB1, TNXB, ADAM9, PTPN20, MICB, CDH1, RHOF, SLC22A23, SGSM2, PPP6R3, CBFA2T3, MKI67, ADRA1A, DELE1, ZNF251

Column: annrheumdis-2022-222156supp002.xlsx-Supplementary_table_7-Unnamed_2
Genes (509): XTBD1, AXIN1, TAOK3, PDE1B, TMEM259, FIGNL2, MPEG1, HAL, MSI2, PRKAG2, CXCR4, MAP3K1, RUNX3, LRRK1, OXR1, IHO1, ATP6V1H, ADAM17, COTL1, NEXN, RGS9, TIAM2, CPN1, MS4A1, ATP6V1B2, DENND2B, AP3B1, EPS15L1, TANC2, DRAM1, MRPL10, MNDA, S100A5, ITPRIP, CCR2, SH3BP4, CCR3, ABCG1, MAP3K7CL, BTLA, TBXT, IRF2, RBM47, TTC32, GGTA1, MRPS18A, OLR1, TRAF1, CCL25, RUNX2, STXBP2, MS4A14, LILRB1, NR5A2, APOL4, LPAR5, FCRL6, RABGAP1L, PDE6D, IRAG1, DENND5B, RXRA, RREB1, RIN3, CPOX, CSHL1, GLO1, LTB, NFATC3, CD5, BCL2, CHST10, RUNX1, SIGLEC1, ZDHHC7, KRT20, UNC93B1, MYH10, FMNL3, LPCAT1, NRGN, FAAP100, IL23A, C6orf136, C1orf116, TGS1, CSF1R, SIPA1, ERICH1, SSH2, EEFSEC, PCNT, MTSS1, TERB1, HERPUD2, ZBTB38, CAP1, PRRT1, SERPINB6, TLE3, ASAP1, UXS1, SUSD6, COL1A1, SEPTIN9, ARMC2, ZBTB16, EXOSC2, HSD17B6, CLHC1, CAPRIN1, NDRG1, ZDHHC18, ZNF407, KIAA0319L, ARHGAP26, PDIA6, SEL1L3, IGSF3, SLC38A12, SWAP70, IKZF1, PCNX4, CLU, FCN1, BLK, TMEM63A, FAM111A, FBRSL1, LMTK3, CLEC9A, CYCS, KCNQ4, UPK3A, TRA2B, IKBIP, KBTBD11, ACKR3, MCM3, RAPGEF4, SPON1, ZEB1, CELF2, CABIN1, DAGLB, GATD3, RNF4, PDP1, GSE1, LRRC39, KANK1, TRIM8, PLLP, UPP2, ALK, CHRNB3, CRHBP, FAM124B, HIP1, ZNRF2, GAS7, AKT3, DDAH1, SCMH1, IFNA1, MTCL1, ANKDD1B, MMP11, SH3RF3, HPS4, STK38, PLXNB2, ATXN7L1, NDRG2, ATG5, FLT3, TRERF1, FAM180A, POMGNT1, WNT8A, MEF2C, AKR1B1, TGFB1, ODF1, DEDD, TMEM8B, ABR, CIROZ, PNLDC1, MICAL2, FBLN5, PAK1, PPARGC1A, CRISPLD1, AFF3, CYB561A3, CYRIA, EP400, FAM168A, NAT10, ROR2, RFLNA, GFRA2, CDC42BPB, POLR1A, RNF6, SND1, RGS12, HAND2, CMIP, RNLS, FYCO1, TRABD2A, SCEL, MOB3B, ANXA4, TTYH3, C1QTNF7, WDR49, HSPG2, CD83, OSBPL1A, LIPA, LYN, SAMD9L, PICALM, IKBKB, TLR10, STK24, COL23A1, RBM6, CNST, SLC6A12, DNAJC5B, TRAPPC9, SCN11A, BACH2, TFAP2C, HPSE, RERE, RNF220, RAD52, SDK2, LEFTY2, SMNDC1, PREX1, ADGRD1, EML6, LRBA, TARBP1, USP35, MBNL2, TRIO, SULF2, CD93, MAEA, PMAIP1, BATF3, SPIRE2, LRRC8B, HECTD4, RPS6KA2, KIAA1614, PACS2, MEX3C, CD226, LPP, OPTC, RPS3, VIL1, PLA2G15, LSP1, DPF3, XPO6, PRKCB, PCDH8, DCPS, HTR3A, TANC1, VAV2, PGF, FAM178B, RNF216, LRRN2, FRMD4A, MYBPH, SCARB1, ATP1A1, GCK, STAT5A, OPA3, DPYSL3, NLRP3, WIPI2, UTRN, ZKSCAN1, CCNYL1, ETV6, LBH, ZBED5, MYCBP2, ZNF865, PITPNM2, ADGRA2, PLAGL1, SETD7, LEPROTL1, DENND4B, MDN1, LRP1, MYO1D, RCBTB1, SH3RF1, MRPL45, CDK14, FOXK2, SORL1, EXOC3L4, CNNM4, SUCO, SLC9A9, MEF2D, LFNG, SH3BP2, RPRD1A, ARHGAP24, SLC41A2, RNF150, TIAM1, NOSIP, BCAS1, SLC12A3, DNER, SHANK2, GOLGA3, RNF122, CREB5, TPM1, CUX1, PTPN6, HK2, SMARCC1, CPNE6, C2orf76, ADCY7, CRTC1, GHR, GRAMD1B, PLEKHO1, ZNF853, PFKFB4, SUPT3H, CES1, FBXO16, ANK1, KLHL6, PRSS36, DEGS2, AAK1, DOK2, IL1R2, LCLAT1, CTNNA1, DUSP10, ANKRD18B, ABHD12, C16orf96, CHST15, MDM4, SLC23A2, SLC26A9, CDC42EP3, CX3CR1, MADD, RPRD1B, SFT2D3, MS4A6E, CARS2, AK2, MIDEAS, LTC4S, AKAP7, LTF, ASAP3, FCAMR, LY9, LRP4, CCND1, CDK19, NEDD9, FOXK1, EHMT1, UBXN11, SLC15A2, ARHGEF10L, DENND2A, KIAA0930, RCC2, MRM1, LMBR1L, BLVRA, PALM2AKAP2, CDC37, MGRN1, HPS5, LRRC71, KPNA5, CPEB3, ELF1, PAQR5, PKD2L1, CACNA1C, DEGS1, GALNT2, ZDBF2, RAMP1, FRY, RNASE10, FECH, LAPTM5, HMBOX1, ADAP2, THSD4, LARGE1, TMC1, RAPGEF1, GIMAP4, BEGAIN, ITGAE, COL13A1, IFTAP, PALD1, TAB1, EMB, SLC15A4, ATG16L1, TNRC6C, DHRS3, SLC7A7, FCER2, SYCP1, MYO9B, ITGBL1, XCL2, RIN2, SMIM14, NWD2, EGLN3, NPL, PTK6, ZFHX3, CREB3L1, ALDH5A1, CUX2, BIK, NSMCE1, MBP, LYST, NIN, GLIS1, MORC2, VPS13D, THADA, CHD7, TBC1D4, PLEKHA2, BMERB1, FAM111B, PRRG4, KHDRBS1, STK32B, ZC3H18, WHRN, INPP5A, ARMC9, CRAMP1, MGLL, ZFP36L2, TOP1, CACNA2D3, RARA, PBX1, GNAI2, SLC43A1, IRF8, MPZL1, PHF21A, RC3H1, MPRIP, RSAD2, TNFRSF10B, HMGN4, MYBPC1, UMODL1, RANBP3L, FHIT, TMEM218, NHP2, RFX1, PRAG1, PSMB1, WDFY2, STAC, WNT16, KIF13B, GALNT7, KIF26B, KCNJ5, CEP85L

Column: annrheumdis-2022-222156supp002.xlsx-Supplementary_table_8-Unnamed_2
Genes (305): MICU2, FBXO7, JAKMIP3, QDPR, KCNA5, DHFR, KCNJ15, PCYT1A, NLRC4, ADAM10, FURIN, CXXC1, UBE2L3, S100A9, ABCC5, BCL2A1, TTC39C, ANXA5, BCL3, UIMC1, NGLY1, ZNF416, FAP, ARHGEF16, SCYGR1, FBXL17, EP400, KIF5C, SAP30BP, SPRR1A, PKNOX2, RIN2, RAPH1, MMP20, MBOAT2, ADGRD1, SLC29A1, SAMD8, ZHX3, FRMPD2, MICAL3, CCT3, KIF18A, CARD14, ZBTB7C, TFAM, ZPLD1, RUNX1, ADGRL2, FECH, SAXO6, GRB10, RFX2, LAMC2, C10orf67, NPW, CD82, CP, ASPH, MAP7, RET, NOP58, TPST1, SIPA1L2, PSKH1, TRIO, PITHD1, SIAH1, LIPC, LARS1, EXTL3, DPH5, TSEN15, SPMIP3, PGS1, APP, DAAM1, ETS1, SLIT1, ACVRL1, SIK3, GSN, GTF2E2, PRAM1, DIP2B, RARA, KCNC4, RPP40, EDEM1, SART1, GSDMA, SOCS3, GPRC5B, ARNT, DDX60L, RBMS1, SEC14L1, MTHFD1L, NT5DC1, LINS1, PIM1, ZFHX3, PTPRJ, PCID2, CBLB, ZFP36L1, RNF146, PTGIS, PTK2B, FKBP5, VMP1, MKI67, DMXL2, RFTN1, KDM4C, UPP1, RPL26, BCL2, CWF19L1, GLDC, SP100, FCRLB, ANAPC1, LMF1, KCNMA1, E2F7, PLCB1, RPTOR, CSNK2A1, ADORA2B, B4GALT5, CIT, ACOXL, TEAD1, GABRA1, ZCCHC14, SORCS2, FARSB, LPCAT1, EPB41L1, LRFN2, CCL20, SLC12A7, PDIA6, FGF18, ABHD6, STAT5B, DAXX, AMPD3, ZNF251, SSH1, ADCY2, RHOV, MED24, DELE1, LARGE1, MAP4K4, CTRB1, DRC11, AOAH, SLC2A1, DEFA4, TENT2, MEI1, EPHA4, SLC10A6, HNRNPF, PLB1, OR2AG1, WDR49, TYK2, EPHA6, MAP3K7CL, HIVEP2, GAB2, NT5C2, OR10G2, SFT2D2, UGCG, HPDL, USP49, ZDHHC20, ABLIM1, TRIM35, SLC25A33, KLK12, TTC38, RFX3, COX10, STKLD1, DSE, INPP5A, TSEN2, RHOF, ZNF33B, RPN1, SMYD3, PALM, ERICH1, PRR12, CD1B, SLC38A10, SNX8, GAS7, MS4A4A, LITAF, SYTL2, CREB5, KLF13, XPO6, PEX5L, RBM47, SBF1, NHLH2, CDKAL1, TLK1, DSTYK, PRKDC, CBFA2T3, CRLF1, SMOC2, PPM1G, NEDD4L, LARS2, NUDT12, GTF2E1, FGGY, DNM3, USH1C, HTR3A, HESX1, SLC25A52, ARHGEF3, GPRIN3, GLIPR2, CAMK2D, CRYL1, SDK1, POM121L2, STK24, RBX1, C9orf43, KIF1C, EIF3A, GALNT2, TRIM24, PSMC4, MITF, ZNF706, H6PD, PREX1, ELMO1, MTUS2, SLC35F4, RAB7A, C2orf92, MED15, AIG1, ADAM9, SBNO2, HAS1, BST1, IL22RA2, KREMEN1, NRN1, RSRC1, TRIM16, RNF2, TRIM26, PPM1H, HOXA9, HPS1, SERPINA1, LMNB1, LIN52, IL19, HECW2, SLC12A8, LRP3, GGTA1, TMEM92, LLGL2, THNSL2, ROR2, ZNF461, PTGES3, STX10, FUBP3, SPIDR, HAVCR2, GDF10, NUTF2, GRAMD4, MAP3K20, FARS2, NEK6, MTF1, MALSU1, LPO, LAPTM4B, RSBN1, NPAT, NADK, ZMIZ1, NDUFA10

Column: annrheumdis-2022-222156supp002.xlsx-Supplementary_table_11-Unnamed_2
Genes (373): SAXO6, TSNARE1, GNG12, CD2, AMPD3, PTPDC1, LAMC1, PPM1H, SBNO2, B4GALT5, ABCA4, KLF13, HDAC4, FGD2, NCOR2, FAP, BPIFB1, LPCAT1, RAD51B, MTRR, SHISAL2A, ZNRF2, TBCD, IL10RB, LRP3, ZHX3, ANXA5, MTF1, GDPD3, GRIN2A, SPOCK3, ABHD18, PRKCQ, CPLANE1, MGMT, SULT6B1, ZNF398, AIG1, TLE1, ZPLD1, BAZ2B, FGD4, ZNF416, GRB10, EXOC6, AK4, HAVCR2, ASPH, PLB1, NLRC4, IMMP2L, XCL2, DTNB, SEMA4F, RIN2, CDH17, LIPC, SLX4IP, OR10A3, ETF1, LINS1, FARSB, PAX2, PLCB1, APP, PRAM1, KIF18A, SLC36A1, CDK6, BST1, PCYT1A, MTSS1, CEP250, RUNX1, HNRNPF, ZHX2, GAB2, HIBADH, TSPAN13, ABHD6, RBM47, CST7, CAMK2D, COPG1, NEK6, RNF10, SIK3, NSUN3, SLC2A1, SLC38A10, SFSWAP, LPO, ITPR2, DNM3, ERLIN1, LMNB1, CFAP92, USP47, H6PD, TNFSF10, STAT5B, DENND1C, TFAM, TG, CDA, FASTKD2, TMIGD3, FUBP3, EPHA6, ELMO1, DDX60L, ABCC5, MTHFD1L, MYLK4, ZNF706, BATF, ANPEP, PSEN1, DMXL2, RNF146, RBMS1, MS4A4A, CDYL, TENT2, ARNT2, SPTBN1, TRIM24, STX18, SH3TC2, FOXN3, HAS1, E2F7, TYW1, PPP1R12B, LEP, CFDP1, XCR1, SAAL1, GRAMD1B, OSBPL5, ZFHX3, MBD5, SIPA1L2, ZSCAN18, GPRIN3, LUC7L2, GGT6, FOXK1, SLC10A6, PTPN7, PSKH1, CDS2, EDEM1, KREMEN1, SUPV3L1, PCARE, AIFM2, OLFML2B, NMNAT2, TBXAS1, CD82, RPTOR, IPO13, GPLD1, TBC1D31, PTPRG, CFAP20, ORAI2, HECW2, FARP2, PHC2, RARA, STAMBPL1, CWF19L1, VPS13D, MED24, PTPRJ, UQCC1, SCYGR1, NISCH, CHD9, SERPINA1, FYB1, PGS1, TLK1, HEG1, BORCS5, ABL1, ADAM10, NRN1, KAT6A, CUBN, CSGALNACT1, DPH5, SP100, ATF1, RPP40, DIP2B, SLCO5A1, ZMIZ1, PIM1, NDUFA10, NPL, GAS7, PRKDC, PITHD1, PTGIS, C10orf67, SMARCD1, ARNT, ADORA2B, HOOK2, TMEM120B, DENND5A, ZNF33B, CD247, PMAIP1, FARP1, MICU2, ROR2, C5AR1, TMC1, SYN2, VPS18, DENND3, CEMIP2, NEDD4L, SLC25A33, ZNRF1, SPIDR, NUTF2, NHLH2, PTPN11, ERBB2, HSP90B1, UPP1, C6, SPR, TSEN15, LATS2, WDR46, MAP7, TPST1, RAB7A, BCAS1, ZCCHC2, U2SURP, STK40, TMEM92, BCAS3, KCNJ15, RBX1, MAP4K4, TRIM35, C9orf43, C11orf42, AP3B1, CARD14, MCTP2, SAP30BP, LIN52, ZNF335, EXTL3, PROK2, TRIM26, FNDC3B, SLC24A4, ACVRL1, PTGES3, CHD2, RET, IGF1R, CD1B, NOS1AP, CFAP100, MAP3K7CL, FEM1C, DOT1L, JDP2, CMIP, WDR36, IL19, ZNF366, FAM133B, CAMP, CIT, NOX3, STK35, RNF2, FGGY, CPM, FCHO1, HIPK2, DYSF, HIVEP3, DAXX, MAP3K20, DSE, CRYBG1, ABLIM1, GTF2F2, PLAA, DAAM1, FURIN, BCL2, TP63, LARS1, SLCO3A1, KSR1, ZFP36L1, SNRK, CCDC30, FBXW12, SAMD8, IGFBP7, CBL, GALNT14, GFRA3, SYTL3, TRIM38, DYRK4, PFKFB3, MSH2, SBF1, RPE65, SLC7A7, TEAD1, MBOAT2, ZCCHC10, DNAAF10, TBC1D14, NDUFA12, CP, DHODH, PRKCH, ZNF792, GALNT2, ITGB1, DSTYK, CBLB, TRAF2, ASAP1, GXYLT2, TRIO, FCRLB, NDEL1, MAPK14, PDE4D, SPATA16, QDPR, RSRC1, FHIT, FCHSD2, FKBP5, TCF12, PACSIN3, HIVEP2, LAPTM4B, KIFBP, DHX16, RGMA, DOP1B, IL22RA2, SSH1, ZBTB34, ACVR1, RFWD3, CDH1, SLC25A37, EML6, RFX2, KDM4C, AOAH

Column: annrheumdis-2022-222156supp002.xlsx-Supplementary_table_12-Unnamed_2
Genes (93): TMEM218, LFNG, RANBP3, ERICH1, RXRA, GALNT2, PKD2L1, SFT2D3, CREBBP, CELF2, FCRL6, LIPA, LARP1, FAXC, RAPGEF1, FYN, EFCAB6, C2CD2L, PDPN, LRRC43, GAL3ST1, LRP1, ZNF891, CLU, POMGNT1, PACS2, CACNA1C, MEF2D, KIAA0930, IQSEC1, FHIT, CRTAC1, FRAT1, BIK, PITPNM2, LRRC8B, HMBOX1, AFF3, PACRG, C16orf96, DNAJB8, NEB, C1QTNF1, STAT5A, AK2, ZBTB16, ANK1, HK2, SLC6A12, FOXK2, BACH2, SCMH1, SPATA45, MPZL1, RABGAP1L, ZFP36L2, NAT10, DDI2, ATP6V1H, CNNM4, HTR3A, ATP2B2, WIPI2, ITPRIP, IRF2, IRAK2, CPN1, ACOT12, KPNA5, AQP12A, ASAP3, DEGS2, SH3YL1, ESPNL, CACNA2D3, ZG16B, LPP, KIF25, FYCO1, TTC7B, SLC9A9, EXOC3L4, RNF220, GDPD5, XTBD1, CDH4, DLL4, SLC41A2, ARHGEF10L, MAP1B, ADRA2C, FCER2, ATP6V1B2

Column: annrheumdis-2022-222156supp002.xlsx-Supplementary_table_15-Unnamed_2
Genes (336): LMF1, SLC12A6, SIRAL2, SLC7A7, DRC8, CRBN, KCNJ15, LYST, DHX16, FUBP3, ME2, PKIG, SAP30BP, TFAM, SERPINE1, VWF, PTGES3, BICD1, AMPD3, ATP9B, CMIP, ABHD6, CASP7, C11orf86, DENND5A, MED13L, HAPSTR1, HSF2BP, CAPN2, PCCA, DYSF, HS1BP3, TMEM273, CPEB4, GFOD1, MED15, ASPH, PPP4C, B4GALT5, OAT, PTPN3, DTNB, ADAMTS2, DAPK1, NUTF2, SBF1, MYH14, ZNF335, PGS1, FOXK1, HIPK2, SLC37A3, EXTL3, MIDEAS, MANBAL, WNT5B, TRERF1, HPSE2, PCID2, NISCH, DNMBP, DTNA, GRAMD1B, TLK1, AK4, PHC2, FRYL, RECK, CHD8, TBC1D8, JAK3, CD82, ALOX5, CELSR1, CDKAL1, JOSD1, SBNO2, DSE, RASGEF1C, DIP2B, PRR12, SIAH1, MAP3K8, METTL16, CIT, STK24, U2SURP, LINS1, H2AC25, CUBN, RNF4, CDCP1, STX10, HIVEP3, RUNX1, APP, ZRANB3, PACSIN3, RBMS1, PLCL2, PTPN7, LHFPL2, CAB39, ZFHX3, UGCG, TMEM71, FHL2, CPLANE1, C10orf71, RNF19B, GAS7, RHOD, GALNT2, UBE2QL1, NEDD4L, KLF4, GSPT1, SLC25A37, ARNT, GALNT6, SVIL, RNF212, SENP1, IL10RB, BMAL2, BCL2A1, MAP3K7CL, PTGIS, KCTD19, CTLA4, CEACAM7, HNRNPA1L3, NT5C2, ATP6V1G3, GALNT12, CGN, BATF3, SLX9, SPRY1, ANO6, SEMA4F, ETS1, ATRNL1, GNG12, FLT1, GTF2E1, HDAC4, MAFB, SIPA1L2, MMP20, KLF13, WEE1, METTL2B, HECW2, ANXA5, VPS13D, FABP5, TSEN15, MTSS1, C10orf67, PGD, UIMC1, FOXJ2, MAP7, EHD4, TYK2, ZC3H12A, TFDP2, PITHD1, HYCC1, ABLIM1, EEF2K, GAB2, ZMYND8, CHST11, TBCD, SLIT1, ZNF33B, ANPEP, SLIT3, TRIP11, ZNRF2, CBL, XCR1, GPR137B, CYTH1, LPP, PLB1, UBE2D2, PISD, QSOX2, TYROBP, EPAS1, TENT2, LMNB1, PMAIP1, CFAP46, MICU2, RSAD1, LIMD1, PRSS37, OASL, RARA, TRIO, CHST10, RAPGEF1, HGFAC, SLC38A10, RIN2, SFXN1, TRAIP, TUBGCP2, PI4KB, SCYGR1, FGD2, FIG4, MYLK4, CEP250, PIP4K2A, MTMR10, GFRA2, TNIP1, RAB31, OLFML2B, ARHGEF3, LIPC, NOP58, BTBD7, SGMS1, CLEC4E, GPRIN3, ZMIZ1, BCAR3, PDHX, CD58, ATXN1, KCNIP1, DAXX, NDUFA10, TMEM163, COL15A1, TSPAN18, BCL2L10, ATG14, MTF1, DDX60L, POC1A, GDPD3, PLSCR1, ITPRIP, INPP5A, ATG10, TBC1D1, BLVRA, ANKRD17, VMP1, ARHGAP30, LYZL2, QTGAL, MIER2, BHLHE40, NEK6, XPO6, RUBCNL, DISP1, NFE2L1, PPCS, CDYL, IER5, FCRLA, SAMD8, IL19, PNPT1, NMD3, CSNK2A1, MIX23, CIMIP6, SPATA16, SSBP3, MYL2, ARNT2, HNRNPF, KCNMA1, TNFRSF8, SPR, ACVR1, ENC1, OSBPL5, TSN, SCOC, RSRC1, SAMD14, HIVEP2, PREX1, NPC1, CPNE5, CSRP1, CHI3L2, FLNB, SMG6, IL4R, CTSZ, TAF4, CYBC1, ACVRL1, MS4A4A, STARD3NL, FCRLB, ABCB8, TM4SF18, NHLH2, GGA2, PTPN1, NACC2, WBP1L, SLC2A1, MAP3K20, ZFAND3, ESYT2, DRGX, CSRP3, DOCK5, KREMEN1, SERTAD2, ARFRP1, TEAD1, RYBP, HOOK2, ELMO1, PRKCH, CTIF, RASGEF1B, MAP4K3, MSLN, DMXL2, FGGY

Column: annrheumdis-2022-222156supp002.xlsx-Supplementary_table_16-Unnamed_2
Genes (60): NAT10, IDH1, IDNK, TRIM66, ETS2, FOXO3, COLGALT1, ZFP64, ZDHHC7, UTP11, ACAN, ADGRA1, CRHBP, HMBOX1, SLC12A3, MXRA7, ARHGAP23, ZBTB16, CA10, SPATA19, RGMA, SLC12A7, PACRG, GGNBP2, TBCA, CXCR4, KIF17, ACTN4, P2RY2, CLU, GNLY, THSD4, PHF21A, EIF3G, GAL3ST1, ATXN1, ALG14, TECPR1, NCS1, ZFP36L2, CELF5, SLC9B1, ADAMTS2, PMEPA1, C10orf120, PLPP4, FAM153A, ARHGEF10L, NUDC, CD163, WDR43, ELN, BABAM2, PRRX1, TGFBR3, CPN1, LARS2, CREG2, SKIC8, BANP

Column: annrheumdis-2022-222156supp002.xlsx-Supplementary_table_19-Unnamed_2
Genes (16): GLDN, SESTD1, ARSG, CYTIP, TPST1, FOXO3, ADAMTS2, ETS2, ZBTB16, GNLY, DQX1, MTSS1, FKBP5, KLF13, RPAP1, WDR43

Column: annrheumdis-2022-222156supp002.xlsx-Supplementary_table_38-Unnamed_1; annrheumdis-2022-222156supp002.xlsx-Supplementary_table_38-Unnamed_30
Genes (344): INPP1, METTL1, TMEM273, TAF8, ICAM5, DOCK5, FAM124A, CLNS1A, SYNC, VPS72, SNX27, DHODH, OSBP2, CD22, RESF1, CDYL2, DPEP2, NAB2, MALT1, PCID2, KDM5B, RNASEH2B, PHLDA1, PXDC1, ANXA9, SIRPB2, HSD3B7, UBQLN4, UBE2N, NVL, MICALL1, JAML, NECTIN4, COMMD3, CD302, CDCP1, TPST1, TTYH3, MYO1C, LAMC1, PPP2R5D, ARF4, PRMT7, TCIRG1, ACOT2, GIMAP4, RAPH1, ITPA, KCTD9, PDXDC1, SMG5, FZD3, FLNB, FN3KRP, PPIF, GPS1, SBF1, FAM110A, ZEB2, UAP1, OXLD1, PARG, TMEM158, RAB1A, EPHX1, HAMP, ATOH8, HINFP, PITPNA, REPIN1, ZNF469, GIMAP2, DDX60L, NARS2, SWAP70, PPCS, SLC5A10, SPN, NRIP3, QPRT, TUBB3, C2CD2L, SLC41A2, PPP4C, GADD45A, TMEM39B, DDRGK1, GAN, NOD1, SNX8, ZNF775, ATP23, AP2A2, RNF166, C16orf86, ADPRHL1, PMS1, ZNF668, ASPH, NIPSNAP1, RABEPK, NT5C, TIPE2, TBCB, ETS2, ATP13A3, LMNA, SHC1, PSMD4, WLS, CD163L1, MIF4GD, NEDD4L, INO80E, MEA1, ECM1, OLFML2A, FDXR, PAN2, RAB37, GGPS1, RIOX1, CSNK2B, SRC, BACH1, CD84, STARD3NL, MIA3, MAPKAPK2, CD63, TNFSF8, RMP64, RAP2B, NDRG3, CTNNAL1, IDH3B, ZFYVE16, OLFML2B, PICK1, TANK, B3GALNT1, ZNF646, SACK1G, KMT2B, EEF1AKMT3, PI4KB, RPA1, SFXN3, H2AC25, MAPK9, PTPN7, RAB1B, TSR1, RYBP, TRMT5, RIPK1, ZFAND1, COPS5, NAE1, TRIM14, HIF1A, R3HDM2, KLHDC3, MBD1, PRUNE1, ZBED4, NUB1, PHLDB1, CRADD, OTUB2, ACVR1, ABI2, CISD1, ADAMTS2, AMPD3, ALG2, SNRPA, NLRX1, CCT8, RAPGEF1, GGCT, PER2, LY6G5B, ILF3, SNIP1, PCYT1A, BMI1, ITGA7, RUMY1, SMARCAL1, YWHAQ, MED24, SESN1, OGFOD3, ZDHHC1, PPP2R2D, YRDC, MTIF3, NAA50, ALG8, PRMT1, CCND3, TXNRD2, CYBC1, USF2, TLR1, SEL1L3, LSR, RHEB, PNMA1, SYNJ2BP, GTPBP8, WDHD1, GGTA1, GSTO1, EHD4, STING1, GIMAP1, TPD52L2, NUDT4, ARL4C, ZNF410, HEXD, ZDHHC8, MEF2D, AQP9, PC, QSOX1, CBFB, GAB2, IGSF8, CD82, ZBTB16, MAPK6, SIRPA, HYCC1, CD300LF, NR4A3, TCAIM, ANKH, TOGARAM2, STX4, SPRED2, USP16, CR1, PAQR6, DAP3, PAK1, TACC3, PTEN, PLA2G15, JMY, FGFRL1, NDUFV3, SLC38A2, RWDD2B, ZMIZ1, XXYLT1, CCRL2, HIRIP3, SPPL2A, CDR2, MAPK8, ZNF687, TNFRSF9, FLAD1, MPZL2, USP31, PHC1, ARHGEF2, ARHGAP1, FOXP4, ALDH1A2, ACBD6, TBCE, GALNT1, MRPL24, FFAR1, EWSR1, ARPC5L, IQGAP3, FAM20A, DOCK6, CD163, ANKS6, CYP27B1, TSPAN16, SIPA1L2, LHFPL2, PDE6B, TNFRSF11A, SP110, SLC46A3, MINDY1, ZNF33B, MRPS26, GTPBP1, TRIM65, BICD1, RUVBL2, DPAGT1, MTR, S100A11, TP53I11, YOD1, FBRS, CD200R1, KLF3, RNF5, PLD4, DENND5A, C1orf122, M6PR, RCE1, ATP2B1, TXLNA, CLCF1, LRFN4, FKBP5, SCAMP3, ALKBH3, PLPP3, WDR86, PFKFB2, CD244, LGALS3, CCT3, SPHK1, TBC1D2, FABP5, JPT1, PSMB10, ARFGEF2, NUMB, GPR137B, NTAN1, LAPTM4A, ARHGAP30, SMYD4, ZNF529, GPNMB, SRXN1, BMERB1, FRS3

Column: annrheumdis-2022-222156supp002.xlsx-Supplementary_table_38-Unnamed_19
Genes (123): NMD3, GNG12, ACVR1, PACS2, QTGAL, C1orf116, CYBC1, GNLY, ANO6, GGTA1, RNF212, CMIP, TRIO, FCRLB, RNF19B, TYK2, DTNA, PTPN7, BCL2, TYROBP, TRERF1, GDPD3, HSF2BP, PRR12, INPP5A, FLT1, HNRNPF, BHLHE40, KREMEN1, CSNK2A1, XCR1, TENT2, CD82, DISP1, LIPC, JOSD1, ELMO1, ITPRIP, RBMS1, C10orf71, DMXL2, RHOD, NUTF2, GAB2, IL23A, FOXJ2, GALNT12, SBNO2, TFAM, NEK6, LAMC1, ZFHX3, CBL, CD163, SAP30BP, MTF1, HYCC1, WEE1, B4GALT5, ABCB8, DRGX, FOXO3, WDR46, PI4KB, PRKCH, ZNRF2, CAPN2, IER5, HDAC4, ABHD6, PACSIN3, WDR43, BTBD7, MAP3K7CL, SLC2A1, PCID2, LSP1, EXTL3, CPN1, ZBTB16, ASPH, RYBP, SP100, ARHGAP30, METTL16, MYLK4, TTC32, H2AC25, AMPD3, NEDD4L, TBC1D1, DOCK5, ETS2, TPST1, ZMIZ1, EEF2K, LYST, COL15A1, DDX60L, CTLA4, RUNX1, DENND5A, TMEM273, CDCP1, UBE2D2, ADAMTS2, FABP5, KCTD19, ME2, PTGES3, EHD4, SBF1, MED15, OLFML2B, RAPGEF1, PPP4C, ARFRP1, SPIRE2, MANBAL, BICD1, FKBP5, ATG14, SIPA1L2
